Paper: PMC5186771
Source: Rummagene, which extracts columns of genes from supplementary tables. Genes are given as human symbols even where the study used another organism, and not in the table's order.

Column: fphar-07-00517.nxml--Enzyme
Caption: **5**  Area under the plasma-concentration time curve (mean and 95% CI) for probes in the absence and presence of modafinil (200 mg PO QD) dosed to steady state (7 days)CYP1A2CYP2C9CYP2C19CYP2D6CYP3A4
Genes (5): CYP2D6 CYP2C9 CYP3A4 CYP2C19 CYP1A2
